Paper: PMC8525046
Gene lists read by software from the paper's tables and supplementary files (Rummagene). Names were converted to human gene symbols, whatever the organism studied; row order is not kept.

Column: 12916_2021_2118_MOESM1_ESM.docx-0-Gene
Caption: this study for efficacy evaluation and resistance mechanism investigation. The main inclusion criteria included (**1**)  Additional file 1: Table S1. The 168 panel genes list
Genes (39): AKT1 ALK APC AR ARID1A ATM ATR B2M BARD1 BCL2L11 BCOR BLM BRAF BRCA1 BRCA2 BRINP3 BRIP1 CARD11 CASP8 CBL CCND1 CCNE1 CD274 CD74 CDH18 CDK4 CDK6 CDKN1A CDKN1B CDKN2A CHEK1 CHEK2 CREBBP CSMD3 CTNNB1 CYP2D6 DIS3 DNMT3A DPYD

Column: 12916_2021_2118_MOESM1_ESM.docx-0-Gene_1
Caption: this study for efficacy evaluation and resistance mechanism investigation. The main inclusion criteria included (**1**)  Additional file 1: Table S1. The 168 panel genes list
Genes (39): EGFR EMSY EP300 EPHA3 EPHA5 EPHA7 EPHB1 ERBB2 ERBB3 ERBB4 ESR1 FANCA FANCI FAT3 FBXW7 FGF19 FGF3 FGF4 FGFR1 FGFR2 FGFR3 FLT1 FLT3 FLT4 GATA2 GATA3 GRIN2A H1-2 H3-5 H3C2 H3C8 HGF HRAS IDH1 IDH2 IGF2 IKZF1 IL7R INHBA

Column: 12916_2021_2118_MOESM1_ESM.docx-0-Gene_2
Caption: this study for efficacy evaluation and resistance mechanism investigation. The main inclusion criteria included (**1**)  Additional file 1: Table S1. The 168 panel genes list
Genes (39): JAK1 JAK2 KDM5A KDM6A KDR KEAP1 KIT KMT2D KRAS LRP1B MAP2K1 MAP3K13 MAX MCL1 MEN1 MET MLH1 MRE11 MSH2 MSH6 MTOR MUTYH MYC MYCN NAV3 NBN NF1 NFE2L2 NOTCH1 NRAS NTRK1 NTRK2 NTRK3 PAK5 PALB2 PARP1 PDGFRA PDGFRB PIK3C2G

Column: 12916_2021_2118_MOESM1_ESM.docx-0-Gene_3
Caption: this study for efficacy evaluation and resistance mechanism investigation. The main inclusion criteria included (**1**)  Additional file 1: Table S1. The 168 panel genes list
Genes (39): PIK3C3 PIK3CA PIK3CG PIK3R1 PMS2 POLD1 POLE POM121L12 PPP2R1A PRKDC PTEN PTPRD PTPRT RAD50 RAD51B RAD51C RAD51D RAD54L RAF1 RARA RB1 RBM10 RET RNF43 ROS1 RUNX1 SETD2 SMAD4 SMARCA4 SOX2 SOX9 SPOP SPTA1 SRC STAG2 STK11 TBX3 TERT TGFBR2

Column: 12916_2021_2118_MOESM1_ESM.docx-0-Gene_4
Caption: this study for efficacy evaluation and resistance mechanism investigation. The main inclusion criteria included (**1**)  Additional file 1: Table S1. The 168 panel genes list
Genes (12): NRG1 TP53 TP63 TRIM58 TRPC5 U2AF1 UGT1A1 VEGFA VEGFB VEGFC VHL YES1
